Paper: PMC6310811
Gene lists read by software from the paper's tables and supplementary files (Rummagene). Names were converted to human gene symbols, whatever the organism studied; row order is not kept.

Column: pnas.1809700115.sd06.xlsx-TableS6A-Gene
Genes (876): EPM2AIP1, ZNF316, GPCPD1, SNRPB, CEP68, OGDH, SLC26A11, CD36, NLRC5, FAS, PLD3, MS4A8, ABCA1, EIF4A1, DDX60L, HLA-DRA, VEGFB, TREM2, CST3, UBB, MXD4, POLR2L, TNFAIP2, MFSD2A, BLTP1, RNPEPL1, GPATCH2L, CAPG, SAE1, ZDHHC19, CALR, FMNL2, EXT2, ACSS1, FBXO38, RICTOR, ATG16L2, UBR4, SIPA1L1, KLHL24, CHD2, LRP11, CNDP2, EBNA1BP2, SMG1, SH3BGRL, PEBP1, ACAA2, DNPEP, TET3, SNRPC, AGR2, HLA-DPA1, EDN1, WASHC2C, FLCN, HSPA1B, FNDC3A, FBL, NECAP1, KDM6A, DIP2B, PSMB3, NFKBIE, FABP5, PRDX1, LYZ, H1-10, UQCRC1, ZNF276, HSD17B10, MRC1, OPN3, PCK2, FKBP2, TBK1, PEPD, ADAT1, PHB1, CXorf65, KIAA0930, ACOT7, NUPR1, SYNGR2, NIPBL, ZFC3H1, TNFRSF14, SH3BP2, PTPN9, ITSN2, TRIM25, RNF166, PACS2, GBP5, RABAC1, BRD4, SLCO2B1, LGALS1, DENND5A, GPI, LIPA, ZBTB48, MNMIP1, DGCR6L, ACTR1B, ERN1, IGF2R, SPATA20, UBR5, SPDYA, PSMD2, CCDC93, NCR1, LGALS3BP, PTGES2, HLA-DRB1, PEX14, PPIB, RBBP7, UCHL1, VDAC1, FTL, ANKRD12, GPBP1, B4GALT5, MMD, SERPINB9, RCC1L, C5orf58, PSMC3, GTPBP1, YTHDF3, BCL6, PLBD1, TTC7B, FPR3, ZEB2, FNIP2, NUDT14, ADA2, CELF1, CHKA, EEF1D, AKT1, CXXC5, HRAS, NUP54, DFFA, CD52, CD274, SCARF1, SH3BP5, ZSWIM8, HLA-DQB1, PI4K2A, RNASE1, RNPEP, WSB1, WFDC2, MDH1, ATP2B1, AP2A2, ADAM17, RAB7B, SRSF5, CCL18, AOC3, LIMK2, TAB1, CD180, SIDT2, PTK2B, TP53, CPEB4, AP2S1, FRMD4A, CAPN1, CYP27A1, FAM151B, USP9X, GAA, LDHB, TTN, PLA2G15, MACF1, IFI30, ACIN1, RELT, GBE1, CEACAM6, FBP1, CD99L2, NUP58, MAF1, C1QB, PNISR, SDSL, RBM5, CCDC137, APOE, VHL, IL27RA, FN1, LMAN2, ARAP1, ALKBH7, TOMM40L, HELB, CD4, FCGR3A, LSM4, N4BP1, DHRS4, C3orf62, COX6B1, DCTD, ACSL1, ANKRD11, RNH1, UBE3C, KCNE1, CISD3, FNIP1, SPARC, VPS13D, ICAM1, CLK4, MGST2, HELZ2, AREL1, EHD4, AGPAT3, PPIA, ATP5MC3, MCTP2, WTAP, SMARCB1, ALDH1A2, WDFY3, ACVRL1, VSIG4, MDH2, CTSB, ERBIN, NBEAL2, MAPK6, ZFYVE16, SOWAHC, RNF19B, PLEKHF2, CYP4B1, SCRN2, KY, FHIP1B, FABP4, SH3BGRL3, IFIH1, ITPA, UBA52, YDJC, CCT5, DOT1L, CYLD, YBX1, ASPH, CD69, FAM107B, ITGAX, CSRP1, PUF60, GBP1, CFD, GLTP, TMEM165, IRAK2, ACP2, FARSA, IRAK3, MARCO, MAPK7, UQCR10, CTSZ, ABHD14B, ARAP2, LYST, CCND1, USP15, CDC42EP3, PYCARD, HNRNPA2B1, RGPD2, PGS1, SLC25A6, PTMS, UPB1, SLFN11, NFKBID, CDK2AP1, PARK7, LLGL1, XRN1, AKR1C3, PGAM1, MICOS13, PRDX3, RBM15B, AMDHD2, GABBR1, C2CD2L, SHARPIN, PSMF1, ELF2, SRP68, MCF2L2, RIPK2, ADAMTSL4, AKNA, TGFBI, RAD23A, HEXA, LPCAT1, GPS1, CD99, MYDGF, ARF6, FMR1, BHLHE41, ALKBH5, FAM78A, SARS1, IFITM10, ATP1B1, SBF2, PEX19, CD276, PFN1, GPNMB, RASAL3, SCD, ARL5B, SPATA18, MAFG, IER5, MAP4K4, SMCHD1, KCNJ2, BCAP31, TARBP2, HAAO, PSMC2, RNF213, CCDC88A, HLA-DMA, TRA2B, RALGAPA2, TMEM109, BSG, CLCN7, BTN2A1, ACADS, DYRK1A, TNFSF13, HSPA6, TNFSF12, ZBED6, IFRD2, CYFIP1, ALDH1A1, LOC400499, FBRS, TUBA1B, COLEC12, APAF1, TFRC, GRAMD1A, TANK, EVA1B, UQCC2, PSMB6, YWHAH, ARID4B, PRDX5, CPD, LSMEM1, MSMB, NADK, CPVL, ATP6V1C1, FHL1, AXL, NBDY, GPX1, GPD1, HNRNPA3, PHLDA3, PARP8, MAL2, DYNLT4, ASH1L, PLOD3, SLC29A3, DDX17, ZCWPW1, STAG2, TRPV2, DOCK5, HLA-DQB2, PIM2, CCDC88B, CHCHD2, PFDN2, PRRC2C, BCLAF3, ACP5, SEC22B, ADRM1, SLC20A1, ATP13A3, VPS13B, MLLT11, AP5Z1, TECPR2, KMT2C, MARVELD1, PCF11, HMG20B, ARHGAP4, RSPH1, RSRP1, COMMD9, TUT7, SNX12, C1orf116, NFKB2, CASP1, LENG8, ZNFX1, CCNT2, IL1R1, PARL, FAM13B, PLEKHG2, ZNF207, VPS8, POLR2K, POLR3E, TMEM14C, MARK3, C19orf53, ANXA4, TREML4, CITED2, TRPM2, ATP5PD, PARP9, ELOB, CNPY3, IRF8, EPG5, SHMT2, PDIA6, SLC29A1, IST1, STUB1, ANOS1, MIGA2, CORO1B, VASH1, IFIT1, KMT2E, NOTCH2, AMPD3, DENND3, HLA-DRB5, MAPKAPK3, DAB2, NOTCH2NLA, TYK2, RBM25, ARHGAP26, PDHB, ZHX2, ISG15, GLDN, OGT, RSAD2, TBC1D9, C1QBP, CCNL1, SETD5, FFAR2, SLC25A11, PLIN3, KAT6A, CCT3, TRAF3, DENND4B, ATP5F1D, RBP4, SLC25A1, USP8, CREBRF, SDF2L1, MSR1, CYTH1, BLVRA, ATPAF1, MYL6, PIK3R5, PVR, COL6A1, BRWD3, ALPK1, NAGA, MYL9, TLR2, ECE1, DENND4C, GREB1L, BAK1, CHTF8, NBPF19, MIIP, NPIPB4, AVPI1, ANKRD40, RLF, CD151, CHLSN, TUBB, HIVEP1, TRAF1, AMFR, EBLN2, COL4A2, CSNK1D, NT5C2, AMIGO2, MRNIP, STEAP3, CREB3, VPS28, IRF1, AP2M1, RBM39, ACOT2, DMXL2, CFLAR, TAP1, CD24, SLC43A3, EIF3G, CENPB, TRA2A, ENO1, OST4, TACSTD2, ATG2A, GNA12, TOM1, ANKRD33B, NBPF14, SLC30A4, CD81, DNAJB1, CRTAP, PSTPIP2, PARP3, PATL1, MICAL1, UVRAG, GBP2, MAML1, CSAD, HYCC2, KMT2D, CAMSAP1, AKR7A2, N4BP2L2, DDIT3, LMNA, PPP2R1A, CAPNS1, PAN3, NFAT5, MGAT3, SPN, TTC7A, ISOC2, S100A4, FAM185A, TMSB10, CTC1, GCH1, PPP1R12A, BEST1, NBPF10, NDUFA1, PCNX1, SELENON, WASHC4, SF3B5, NDUFC1, CHST15, SKIL, CREB1, DHX34, RNPC3, UGCG, PHB2, USP34, SSR4, KLF11, TOP1, PHF20L1, CIMAP3, COPS6, LPL, ENG, SMG7, VPS33B, LPAR2, MAGOH, VAMP8, CALM3, IVNS1ABP, ESCO1, ATG7, EPS15L1, ARRDC4, PRMT1, G6PD, USP5, ALDH2, HDDC2, NOL6, ADNP2, TSKU, AP1S1, CALHM2, NDUFA3, HNRNPH1, SPR, SUSD6, PCBD1, ADGRE1, COL27A1, HLA-DOA, NFE2L3, PARP14, RPE, PPP1CA, ENTPD4, TRIM14, MDM4, NCEH1, CERS2, CWC25, HK1, APOC1, CDHR3, CYB5R3, RESF1, C1QA, IFRD1, PES1, AP1B1, PIN1, PAG1, ANKHD1, PLXND1, NF2, YIF1A, SAFB2, SLAMF7, PLIN4, MAP4, MKNK1, RACK1, CAMKK2, AKR1B1, PRSS23, TGM2, MGST3, CCDC124, DPYSL2, SGSH, CXCL17, CHDH, NDUFV1, SNX2, PPARG, AFF4, BOD1L1, APH1A, C9orf72, GOLIM4, SECISBP2, TNIP1, SORBS3, PECAM1, BLVRB, GIGYF1, RHBDF2, DDX39B, SHOC1, HSPA1A, SNX17, SCCPDH, SNTB1, ZFAND2A, SPAG9, MON2, WFS1, JPT1, BANF1, SLC11A2, CLK1, RNF144B, FAM89A, APRT, RNF187, TRIM33, RRP7A, ZC3H11A, BAZ1A, HLA-F, SLC25A5, SLC7A8, UBXN10, KCTD5, CRTC2, ITPR2, NBPF26, MTF1, CD74, PSMD8, ACE, ZNF267, PARN, HLA-DQA1, PCOLCE2, GAS2L1, TMED9, MAN2A2, PSCA, CHD1, OGA, SRM, RANBP2, PPP4R2, HSPH1, PIK3AP1, ZNF292, MLLT6, SERINC2, ESYT1, BIRC3, SLC25A39, USP32, TMEM94, NDUFA12, KDM3A, MICALL1, ARMC10, AKAP17A, NDUFV2, TSPO, ALYREF, STK10, TSPAN4, PLIN5, S100A10, ZC3H12C, CHORDC1, DUSP23, GK, SIK3, SCGB1A1, BTBD19, INF2, HDAC4, ABCG1, SRRM2, DOCK4, VAT1, AARS1, CCT4, C1QC, RB1CC1, HLA-DMB, STAC, UNC5A, SDC3, OTUB2, NBN, FLAD1, TESK1, LRP1, TATDN2, TUBB6, VAV1, SPOPL, EIF4EBP1, EIF3H, FIS1, COXFA4, APOL4, RMDN3, TNS1, PLXNC1, ABCA7, SLC37A2, GPAT4, DOK2, SPG11, RALGDS, TSPAN1, EIF6, NAXE, ATP11B, SLC48A1, EWSR1, ELP5, PER1, PLAAT3, TCN2, FNDC3B, COL7A1, PIAS1, SF3B1, ANKRD10, CEBPA, HIVEP2, SUMF2, REL, ATP5PB, TMEM219, TIA1, TRIP12, AGER, PSMB2, POGK, CLN6, SEPTIN11, JAK3, PPP1R14B, ALDH3A2, ABHD12, KLHDC3, PLK3, MED12, EDF1, CLN5, BACE1, SMDT1, EGLN2, MED13L, LAMTOR2, TTYH3, SAMD9, NABP1, IRF9, YTHDC1, RNF175, EZR, CES1, GSPT1, KLHL21, PXDC1, HLA-DPB1, COMT, TDRD9, MCTP1, TOMM7, OXTR

Column: pnas.1809700115.sd06.xlsx-TableS6A-Symbol
Genes (859): RNPEP, CYLD, ATP2B1, POGK, ZNF316, RASAL3, MYDGF, SNX2, FBRS, GPATCH2L, HLA-DMA, SPATA18, FAM151B, CORO1B, S100A10, ZNF292, MS4A8, RB1CC1, TIA1, SIDT2, LDHB, EIF3H, PEBP1, PCK2, EPS15L1, ADNP2, UQCR10, SOWAHC, ATP5PB, ITPA, MLLT6, CAMSAP1, HMG20B, CD276, GPS1, GCH1, ITGAX, TACSTD2, TCN2, FHL1, ELF2, AKAP17A, DOCK5, KLHL24, TMEM219, EVA1B, UCHL1, CD52, GAA, IFIH1, COL4A2, ABCG1, NFKBIE, RESF1, PCNX1, ITSN2, OTUB2, CISD3, LYZ, PAG1, NABP1, C1QBP, EPG5, NT5C2, TNFSF12, AP1B1, PARP14, HSPH1, GREB1L, C3orf62, ENG, PARN, KCTD5, CWC25, SLC25A39, AMPD3, CASP1, ZSWIM8, CCNL1, TRIM33, LMAN2, BRD4, ZNF276, HSPA1A, ACE, KCNJ2, PDIA6, TMEM14C, CYTH1, MMD, PTK2B, BANF1, PPP1CA, MRNIP, TBK1, RBP4, ACSL1, SLC20A1, SRSF5, SDC3, FRMD4A, MED12, SERINC2, EIF3G, ANKRD40, IL1R1, APOL4, LIMK2, TNIP1, NFKBID, HLA-DPB1, FNIP1, LLGL1, NAGA, ACOT7, ENTPD4, HIVEP2, MNMIP1, CD274, FHIP1B, PPP1R14B, MACF1, NUDT14, TUBA1B, HELZ2, ANKRD11, FBXO38, DENND5A, SRRM2, EPM2AIP1, CHORDC1, PARP9, ZHX2, LIPA, PRDX3, PRMT1, AP2A2, NCEH1, ATG2A, CXXC5, HNRNPH1, AXL, EWSR1, ACSS1, C1QC, RCC1L, SSR4, PSCA, PARL, CCND1, CD99, STUB1, PDHB, AVPI1, DOT1L, TAB1, PGAM1, BCAP31, PLAAT3, ATP5PD, RMDN3, RNPC3, ECE1, PLEKHF2, IRF1, SH3BP2, ZNFX1, SNTB1, GBP1, PARP3, FTL, SLC37A2, ADGRE1, HSPA6, DDX39B, ALKBH5, MKNK1, ZBTB48, OGT, ZCWPW1, CLCN7, C1QA, FAM13B, AARS1, TMSB10, GIGYF1, RELT, FNIP2, BAK1, S100A4, PEX19, TTC7A, ADAT1, ITPR2, BCLAF3, KAT6A, SHARPIN, GBP5, RNF144B, SKIL, AP1S1, KLF11, MDH2, ARL5B, TYK2, UGCG, COXFA4, KDM6A, ISOC2, ATP1B1, ISG15, ZFAND2A, SMG7, ALKBH7, CES1, RSAD2, EXT2, PSMF1, MAP4K4, SEC22B, TRAF3, MYL9, TGM2, ICAM1, PYCARD, ACVRL1, DGCR6L, ARMC10, EDN1, DHX34, BLTP1, CALM3, CENPB, PFDN2, CXCL17, VPS13B, CCDC88A, CHST15, NF2, SPAG9, BTN2A1, PHLDA3, HAAO, CSRP1, TSPAN4, IFI30, SCCPDH, ADAMTSL4, NOTCH2, SYNGR2, ZC3H11A, SNX17, MGAT3, RLF, VEGFB, FAM185A, AP2M1, ACAA2, SMARCB1, MIGA2, DOCK4, ANKRD33B, PIK3AP1, NFKB2, FNDC3A, DNPEP, RPE, SPATA20, TNFRSF14, PPIA, NADK, BCL6, USP8, CLK1, BAZ1A, CD99L2, C19orf53, PLIN4, MIIP, GPCPD1, IRF9, TTN, AGPAT3, SMG1, TRPV2, CD4, GSPT1, TARBP2, NDUFA1, TTYH3, TRIM14, SIK3, VDAC1, YTHDC1, PLXND1, ANOS1, TSPAN1, TTC7B, PI4K2A, ESYT1, HLA-DQB2, ANKHD1, MAN2A2, AFF4, C1QB, HIVEP1, SNX12, DPYSL2, ADAM17, MON2, EIF4A1, DENND4B, LRP1, UVRAG, CLN5, LMNA, GOLIM4, WASHC2C, PLEKHG2, CD151, ADRM1, KIAA0930, MARK3, IRAK2, RALGAPA2, IST1, TNFSF13, VPS28, FLAD1, PHB2, UBR5, KLHL21, PAN3, RNASE1, RAB7B, PTPN9, HLA-F, KDM3A, PTGES2, IER5, ASPH, SPOPL, ATPAF1, AMFR, DCTD, XRN1, MAL2, SLFN11, HLA-DMB, RBM25, ZFC3H1, KY, WSB1, CRTC2, BOD1L1, PNISR, NDUFV2, BHLHE41, WTAP, TRPM2, ANKRD10, FLCN, TUBB, TP53, RBM39, RACK1, KMT2E, COLEC12, GBP2, OGA, SNRPB, DHRS4, UQCRC1, PARK7, LOC102723728, TET3, RICTOR, VPS13D, NIPBL, FKBP2, TGFBI, SUSD6, HLA-DQA1, ALDH1A2, NDUFA3, PSMC3, WFS1, NUP58, TMEM165, CPEB4, NDUFV1, GPX1, UNC5A, HLA-DRA, CHLSN, VAV1, CFD, DDX60L, POLR2K, ZNF267, IRF8, PSTPIP2, PXDC1, CD180, FMR1, PEPD, SLC29A1, IFRD1, NFAT5, AMDHD2, CD24, MAP4, APOC1, AKR1C3, CST3, EBLN2, MICAL1, CD81, ERBIN, SLC25A1, ARF6, FCGR3A, SRM, ATG7, CITED2, PATL1, GPBP1, MAGOH, RBBP7, AOC3, PIK3R5, GAS2L1, PUF60, FNDC3B, UBE3C, GABBR1, ATP13A3, MGST3, FARSA, TANK, RNF166, ACTR1B, YWHAH, CEP68, VAT1, SMDT1, LAMTOR2, CLK4, SGSH, CPD, ALDH2, MLLT11, MAPK7, SH3BP5, HLA-DQB1, WFDC2, PHF20L1, AKR1B1, HELB, ARHGAP26, COMMD9, AP2S1, TECPR2, CCDC137, TMED9, ANXA4, GLDN, NOL6, ENO1, SPDYA, SNRPC, NUPR1, CFLAR, TFRC, TRA2B, ARID4B, GPD1, ALPK1, ZBED6, CEACAM6, CD36, MTF1, MCTP1, SHOC1, SAE1, C1orf116, PPP4R2, ELP5, SCRN2, NAXE, STAG2, MYL6, ABHD12, TSKU, CDK2AP1, TUT7, NBPF26, STK10, YBX1, ANKRD12, TOM1, PPIB, CD74, EIF6, MAML1, MFSD2A, RGPD2, CREB1, HRAS, ZFYVE16, HLA-DRB5, AKR7A2, GRAMD1A, PIN1, APAF1, POLR3E, UPB1, SLCO2B1, ARAP2, IFITM10, GBE1, PSMC2, DUSP23, DOK2, MCTP2, UQCC2, MSMB, SRP68, PACS2, SLAMF7, RRP7A, VASH1, LGALS3BP, CTSZ, CREB3, CAPN1, JAK3, DYNLT4, PLBD1, RNF19B, EGLN2, C5orf58, CDC42EP3, ATP11B, CD69, UBA52, RNF187, DDIT3, SAFB2, SLC25A11, ALDH1A1, DDX17, FAM78A, DENND4C, NCR1, ZDHHC19, SMCHD1, SORBS3, VPS8, SLC11A2, NBN, PES1, GPAT4, PSMB6, CAPG, PLOD3, PCBD1, TREML4, CYB5R3, CHD1, BACE1, SIPA1L1, ACIN1, PSMD8, TRAF1, ESCO1, RSPH1, BRWD3, ERN1, CTSB, SDF2L1, CERS2, MCF2L2, BLVRB, CSAD, EEF1D, MARVELD1, HSPA1B, SELENON, APOE, ELOB, SLC26A11, FBP1, PEX14, CCT5, ARHGAP4, AKT1, SLC43A3, PGS1, VSIG4, SETD5, ZEB2, SERPINB9, TOP1, CRTAP, PLD3, CCDC93, INF2, DAB2, SCGB1A1, TRA2A, HLA-DOA, MARCO, PSMB2, HDDC2, CHDH, RHBDF2, FIS1, OXTR, ABHD14B, SH3BGRL, JPT1, TNS1, BLVRA, OGDH, VAMP8, NFE2L3, ABCA7, FMNL2, EDF1, HDAC4, CCDC88B, SECISBP2, PECAM1, ACP5, CNDP2, DENND3, NDUFC1, CXorf65, ALDH3A2, ARRDC4, ATP6V1C1, MICALL1, IL27RA, CCT4, FABP4, RNF213, DYRK1A, CAPNS1, AREL1, COX6B1, FBL, PFN1, HLA-DPA1, LPAR2, NPIPB4, MRC1, PRDX5, CALHM2, B4GALT5, KMT2D, COPS6, CHTF8, HSD17B10, DFFA, CTC1, SLC25A6, REL, IFIT1, LPCAT1, YDJC, HLA-DRB1, AMIGO2, ATP5F1D, OPN3, USP9X, CHCHD2, MGST2, APH1A, PPP1R12A, PSMD2, TSPO, FFAR2, SHMT2, STEAP3, KLHDC3, CAMKK2, NUP54, RNH1, SLC29A3, ABCA1, EZR, YTHDF3, USP34, CDHR3, DIP2B, RBM5, GK, NBPF10, CCDC124, SLC30A4, RAD23A, MAF1, H1-10, ARAP1, PARP8, PCF11, PIAS1, UBXN10, FN1, ZC3H12C, RNF175, SDSL, C2CD2L, YIF1A, AP5Z1, TBC1D9, GPNMB, ZNF117, USP5, NLRC5, GLTP, C9orf72, RANBP2, CALR, PVR, ADA2, TREM2, NBEAL2, VHL, CNPY3, LGALS1, ATG16L2, HNRNPA2B1, AKNA, SCARF1, USP32, ACOT2, PHB1, MICOS13, LRP11, RBM15B, LSMEM1, IVNS1ABP, NECAP1, OST4, CSNK1D, ACP2, IFRD2, SUMF2, EHD4, LYST, TLR2, FAM107B, GNA12, MDM4, POLR2L, MAPK6, CCT3, HK1, IGF2R, N4BP2L2, CLN6, VPS33B, GTPBP1, PLIN3, PRSS23, NDUFA12, SPARC, SLC7A8, CELF1, COL27A1, PPARG, DNAJB1, ATP5MC3, MAPKAPK3, CYP4B1, RSRP1, SAMD9, PSMB3, SLC25A5, LPL, PLA2G15, EIF4EBP1, RALGDS, FAS, CHKA, SPN, CYP27A1, TUBB6, TATDN2, TAP1, SPG11, RIPK2, LSM4, SBF2, FPR3, MDH1, PLXNC1, LENG8, TOMM7, BSG, ALYREF, TNFAIP2, COL6A1, PTMS, AGER, TDRD9, ACADS, FABP5, HYCC2, CYFIP1, SIGLEC5, SPR, N4BP1, TBC1D7-LOC100130357, MSR1, PRRC2C, KCNE1, CPVL, CCNT2, TMEM109, BEST1, PIM2, PRDX1, CREBRF, BTBD19, GPI, TRIP12, DMXL2, CIMAP3, MED13L, PLIN5, CCL18, PLK3, G6PD, PPP2R1A, WASHC4, APRT, SLC48A1, WDFY3, SF3B5, ASH1L, AGR2, MAFG, CEBPA, STAC, BIRC3, LOC400499, UBB, SCD, HEXA, SF3B1, PCOLCE2, KMT2C, RABAC1, UBR4, TESK1, SH3BGRL3

Column: pnas.1809700115.sd07.xlsx-Table_S7A-Ensembl_Gene_ID; pnas.1809700115.sd07.xlsx-Table_S7A-HGNC_Gene_ID
Genes (12): C19orf53, ENG, SMG1, NFAT5, TMEM165, EDF1, CD36, DPYSL2, BLVRB, PNISR, ZC3H11A, PRRC2C
